Paper: PMC10690580
Source: Rummagene, which extracts columns of genes from supplementary tables. Genes are given as human symbols even where the study used another organism, and not in the table's order.

Column: jamaoncol-e235120-s001.pdf-9-Gene_symbol
Genes (26): ATM SMAD4 NF1 ARID1A FBXW7 MTAP TERT PTEN CDKN2B CDKN2A TP53 BRCA2 EGFR FGF4 FGF19 APC ERBB2 RB1 CCND1 MYC CTNNB1 GNAS BRCA1 FGF3 PIK3CA MDM2

Column: jamaoncol-e235120-s001.pdf-10-STK11
Genes (22): SMARCA4 CCNE1 CDK4 BAP1 IDH1 EP300 CREBBP PRKCI PIK3R1 NRAS KIT KDM6A MUTYH RET PDGFRA NOTCH1 PTCH1 AKT1 FLT3 PBRM1 HRAS FGFR3
